Paper: PMC9133615
Source: Rummagene, which extracts columns of genes from supplementary tables. Genes are given as human symbols even where the study used another organism, and not in the table's order.

Column: aml-28-205.nxml--Unnamed_1
Genes (17): CISH BCL11A IDUA PDCD1 SMN2 ALAD RPE65 NCOR2 HBB ARSA TTR CCR5 ABCD1 SMN1 IDS CEP290 ADA
